Paper: PMC9945399
Source: Rummagene, which extracts columns of genes from supplementary tables. Genes are given as human symbols even where the study used another organism, and not in the table's order.

Column: 12870_2023_4115_MOESM1_ESM.xlsx-Table_S5-Table_S5_Putative_functions_of_the_R2R3-MYB_proteins_in_P_thomsonii_and_Arabidopsis
Caption: CDS sequences encoding MYB proteins and were divided into 4 classes which including 206 **1**  Additional file 1: Table S1. MYB-binding domain of PtMYBs. Table S2. Details information of the identified PtR2R3-MYB genes. Table S3. The prediction of subcellular localization in PtR2R3-MYB proteins. Table S4. Duplication modes and Ka/Ks ratios of R2R3-MYB gene pairs in P. thomsonii. Table S5. Putative functions of the R2R3-MYB proteins in P. thomsonii and Arabidopsis. Table S6. Detailed information for the 10 motifs in the R2R3-MYB proteins of P. thomsonii. Table S7a. Correlation between puerarin contents, SGs, PtR2R3-MYBs by RNA-seq data in P. thomsonii. Table S7b. P values between puerarin contents, SGs, PtR2R3-MYBs by RNA-seq data in P. thomsonii. Table S8. Structural genes related to puerarin biosynthesis. Table S9a. Correlation between puerarin and 46 genes by qRT-PCR data in 9 samples. Table S9b. P values between puerarin and 46 genes by qRT-PCR data in 9 samples. Table S10a. Correlation between puerarin and 46 genes by qRT-PCR data in ZG11. Table S10b. P values between puerarin and 46 genes by qRT-PCR data in ZG11. Table S11a. Correlation between puerarin and 46 genes by qRT-PCR data in ZG39. Table S11b. P values between puerarin and 46 genes by qRT-PCR data in ZG39. Table S12a. Correlation between puerarin and 46 genes by qRT-PCR data in ZG19. Table S12b. P values between puerarin and 46 genes by qRT-PCR data in ZG19. Table S13. Prediction of cis-acting elements in the promoter regions of 44 genes. Table S14a. Correletion between 44 genes qRT-PCR data by GSH treatment in ZG11. Table S14b. P values between 44 genes qRT-PCR data by GSH treatment in ZG11. Table S15a. Correletion between 44 genes qRT-PCR data by MeJA treatment in ZG11. Table S15b. P values between 44 genes qRT-PCR data by MeJA treatment in ZG11. Table S16. Primer sequence for qRT-PCR. Table S17. Puerarin contents and gene expression level by qRT-PCR
Genes (19): RPS19 RPS16 RPS21 RPS13 RPS29 RPS25 RPS18 RPS28 PSMD1 RPS15 HTR1E FAU RPS20 RPS23 RPS26 RPS5 RPS17 RPS24 RPS27
